Gene lists read by software from the paper's tables and supplementary files (Rummagene). Names were converted to human gene symbols, whatever the organism studied; row order is not kept.

Genes (6): MMP13 MMP2 MMP9 MMP14 MMP12 MMP3
Column: ijms-21-06334.nxml--Unnamed_0
Caption: based on their substrate specificity: Collagenases, gelatinases, stromelysins, matrilysins, membrane-type MMPs, and other MMPs (**Table 1**)  Key MMPs that are synthesized by VSMCs and/or mediate ECM degradation in AAAMMP-1MMP-2MMP-3MMP-9MMP-12MMP-13MMP-14

Paper: PMC7504666
